Paper: PMC12737572
Source: Rummagene, which extracts columns of genes from supplementary tables. Genes are given as human symbols even where the study used another organism, and not in the table's order.

Column: toxics-13-01046.nxml-Table_2-GeneSymbol
Genes (11): AKR1B1 DPP4 ETS1 F5 HSPB1 JAK2 LCK MFHAS1 PHGDH TP53 UCP2
